Source: Rummagene, which extracts columns of genes from supplementary tables. Genes are given as human symbols even where the study used another organism, and not in the table's order.

Genes (5): KRT14, SNAI2, BCL2, GAPDH, BAX
Column: main.nxml--Gene_name
Caption: mix (Applied biosystem, USA). The primers sequences of the targeted genes are listed in **Table 1**  Primers sequences of the genes of interestGAPDHBAXBCL2SLUGp63CK14StratifinFilaggrin

Paper: PMC8531849
